Paper: PMC3727179
Source: Rummagene, which extracts columns of genes from supplementary tables. Genes are given as human symbols even where the study used another organism, and not in the table's order.

Column: BMRI2013-210253.nxml--Gene_symbol
Caption: Furthermore, subnetworks and the 200 most DE genes have only 8 genes in common (**Table 13**)  The genes common to subnetwork genes and the 200 most differentially expressed genesADD2CD36CLUGSNITGA2BLTB4RTLR4TUBB1
Genes (8): TLR4 ADD2 GSN CLU ITGA2B TUBB1 CD36 LTB4R

Column: BMRI2013-210253.nxml--T-ALL_related_genes
Genes (5): WT1 TP53 CCL5 ABL1 CD99

Column: BMRI2013-210253.nxml--Cancer_related_genes
Genes (11): LASP1 UBE2I SOX4 CEACAM5 EWSR1 TFAP2C USP13 VANGL1 SSBP2 CD36 LTB4R
